Paper: PMC5446975
Gene lists read by software from the paper's tables and supplementary files (Rummagene). Names were converted to human gene symbols, whatever the organism studied; row order is not kept.

Column: dddt-11-1567.nxml--Genes
Caption: is selective DPP-IV inhibitor approved by FDA for the treatment of Type-II DM in **2**  Classification of diabetic therapeutic targets according to molecular mechanismIAPPKCNJ11HSPD1INSMTTPPTP1BCBR1GAAVEGFBPTPRFSIRPA
Genes (9): CYP3A4, ESRRA, FGF21, GSK3B, HSD11B1, IL12B, INSR, PPARG, SLC5A2

Column: dddt-11-1567.nxml--Gene
Genes (11): CBR1, GAA, HSPD1, IAPP, INS, KCNJ11, MTTP, PTPN1, PTPRF, SIRPA, VEGFB
